Paper: PMC9735433
Source: Rummagene, which extracts columns of genes from supplementary tables. Genes are given as human symbols even where the study used another organism, and not in the table's order.

Column: cancers-14-05928.nxml--Genes_Identified
Genes (5): GIT2, MET, NOTCH1, ZNF326, TRPS1
